Source: Rummagene, which extracts columns of genes from supplementary tables. Genes are given as human symbols even where the study used another organism, and not in the table's order.

Genes (2073): MORC2, RFTN1, PDLIM7, UBTF, FLAD1, GPALPP1, MIGA2, ENPEP, RNF169, RAP2A, OR9A2, MRPS9, DOCK3, ALDH4A1, TSLIG1, DDX55, RIOK1, NAP1L5, TMIGD2, STT3B, HEPACAM, MTG2, SSH1, PLEKHH1, ZBED11, CARD14, DOHH, GALK1, SAMD4B, MYO1H, PPM1M, ARPC5, SSBP4, CEP170B, CCDC138, ARHGEF28, CCBE1, TOR3A, FOXA2, ATP23, NKAP, NEK1, WDR46, RESP18, SLC8A2, PCDH17, LRRC8B, VWA5A, CTH, STMND1, OR5AS1, RAPGEF4, TACC2, CCDC125, KCNA7, KLHL33, SLC23A3, AFF1, MN1, COPS7A, CORIN, BRF2, SYNE4, ZNF496, MESD, GPR151, MELTF, MROH8, NOTUM, BARD1, BEST3, B3GNT6, STARD7, RNPEP, RBM10, KIF1A, IGFBP3, SLC12A2, INAVA, TTC24, EMILIN3, KRT84, AGA, SH2B2, SYNE1, NXPE4, IFIT5, SNAPC3, SFRP2, DYRK1A, ZNF621, SOCS1, NEDD9, DOP1B, SYNJ2, CAMSAP3, MMEL1, NDC1, DSC1, REV1, AVPR1A, PIK3C2G, ADPGK, ALDH16A1, MMADHC, TSPAN18, ITFG1, SURF2, MIA3, ANGPTL1, JPH3, CSNK1G2, SEC23IP, RNF139, TEDC1, MYH13, TRPC1, FANCE, SOWAHA, NISCH, CSPP1, FER1L6, MFAP2, FGF21, PTPRF, SMAD3, PCARE, ANK2, CCDC146, PSAPL1, SIX6, PLEKHG3, GIT2, RANBP9, MACF1, SOX11, GJC1, MT-ND4L, DHX37, RSPH6A, RTP3, SLC28A1, BCHE, NALF2, OR7D2, PREB, WDR74, PPP1R37, VSIG4, LRRC9, FAAH, SERPINI2, FMNL1, AKIP1, OR51S1, MAFB, NMT2, ZNF394, OBSCN, HNRNPA3, PPP1R21, CTNND1, VIM, DUOXA1, NME8, NPFFR1, PBX2, ARHGEF12, TMC5, ACAN, AFAP1L1, TBC1D32, ZBTB4, SH3TC1, LRRFIP2, HAND2, PADI3, NPC1L1, SEZ6, ZNF226, BOD1L1, CCDC136, PLIN1, UBE2M, TTC21B, EMC1, CFAP410, NR4A3, TNFRSF25, ESPN, UBXN6, NBAS, SLC1A5, TRIM77, RELT, CCDC170, SLC2A10, PANK2, ATF6B, TTC1, GRIK4, QSOX1, TTC17, PSAT1, RHOV, PGLS, MOXD1, OCA2, LRRC26, USP24, ZNF219, ADRM1, YIPF3, ABCB10, CHD5, SERPINF2, ABCG5, TLDC2, KDM5A, KRTAP24-1, MAP1S, NARS1, ORAI1, CCDC15, MTHFSD, AGMO, GPR160, IAPP, XYLT1, ZNF526, MIEF2, ZZEF1, PUS7, LMO3, SLC12A5, PROP1, BRIX1, SDS, PRKAB2, ADAMDEC1, CNKSR3, COG5, DTX3L, ADGRD2, CENPI, OPN1SW, TRADD, MDGA1, PTDSS2, FABP4, TRIML2, CCDC142, SHANK3, COL7A1, FOXM1, GJA9, TXK, ATP13A5, RERE, HHIPL1, PTCHD1, SRRM2, PSPN, MYO1G, LEPROTL1, SGO1, PDE4B, GALNT15, NOC4L, PLAC9, KIF13B, GCM2, RYR2, TMEM130, COL1A1, KIF24, KIFC2, FAM50B, HOXB8, KIAA1210, ARNT2, C1QL3, PLK1, IL40, MAPK9, GLP2R, CEP152, INA, ODAD2, EPHA5, ADGRG1, ZNF341, ASPM, SGO2, ARAP1, SCYL3, EPB41L2, SEL1L, GDAP1L1, CRHBP, PITPNM2, RNF123, BAHCC1, FAM131B, ACP7, FER1L5, NIBAN3, OR2AT4, RTKN2, TMEM87A, PGM2L1, LRRN1, ZYX, SNED1, OR5T2, SLC15A3, AKAP8, SLC16A11, AKAP12, PDCD11, ELAVL3, COL28A1, DNAI7, TTLL10, CUL4A, MCCC1, CCT8, PDE9A, MST1R, LRFN3, COA7, OR5K4, ENDOG, EIF2B5, GBF1, PDHX, SCLY, GPR55, MRPS28, KIF26B, AP1M1, HHLA1, CD83, CHRNE, LPCAT3, SATB1, ACOT12, DNASE1, DDX20, GAA, MYSM1, SIGLEC15, AGAP2, UTRN, FERRY3, QTGAL, CCM2L, SLC25A22, IGF2, TBC1D8, PCDH1, PRSS36, GPN2, PLD2, TRAF7, NIBAN2, SLITRK5, HEATR5A, RIPPLY3, MPP1, SMPD3, IL1R1, HYI, SLC67A2, PLXNA2, ZFP30, F10, YARS2, EP400, MED13, KRT16, RECQL, CUBN, FANCI, MOGS, TMEM266, NIPBL, YJU2B, SPAG17, DHX33, TRIM43, DNAAF5, CPZ, SYCP2, ARHGAP20, JPH2, SLC14A2, SNTB2, AP5M1, MCOLN1, NEO1, KLC2, ARHGAP22, KIRREL1, XRCC6, GALNT5, ZNF846, MAPK4, METTL13, CWH43, TMEM245, MAD2L1BP, TNKS, ZNF280D, STAT4, KLHL4, GOLM1, FOXP4, LARS2, APBB1IP, RAB20, SPEF2, FMN2, MPDU1, HNRNPU, MROH1, DOCK5, ADAM18, HAUS3, NUP54, PER2, HIPK4, DACT3, ATP4A, MAP7D3, NPAT, PRXL2B, APOB, PTPN18, RNF145, DACT2, NFIX, NT5DC2, ABAT, GPR137C, HYCC1, CNGA3, GPR137B, INTS15, POLD2, SLC10A4, SLC43A2, NEIL3, MEOX2, ROGDI, PSMD3, MEGF11, CAMK2B, CAPN11, CPM, DHX15, LEP, HHIPL2, EIF3A, TLR1, TATDN3, KRT4, HECTD1, ATP13A2, GRIFIN, HELB, GLB1, HDAC6, BRD1, FTO, ETV4, CELSR1, FAM111A, BCAN, R3HCC1, MIIP, AKAP17A, TMC4, OR51B5, ARAP2, KLB, MYCT1, HJURP, SHROOM2, TTC21A, TCHP, MAP3K6, HAGHL, KIF19, SREBF1, SLC5A7, SLC35B3, UBR3, OR8J2, PAX8, RNF10, CSMD3, PTBP1, LRTM1, SDK1, PDE3B, ZNF804B, NRCAM, MIMS2, NAGA, TAP1, LIMD1, DDX28, PEG10, INTS9, RPUSD4, OR56B4, NAPSA, ZNF26, ZNF260, PTPRM, EMILIN2, OR2B2, ASCL4, ADCY6, LRRN4, TLN1, SLC26A5, IL37, HACD2, HADH, PLA2G3, CHRDL2, NFE2L2, CAPN15, PLPP5, NCF1, TFPT, KRIT1, SLC22A1, CCDC88A, RAPGEF5, TRIM35, COL6A3, RABGAP1, FA2H, GJB3, ZBP1, ARHGEF19, UBE3C, DBN1, NCKIPSD, ZNF671, TOMM34, CAST, TCOF1, ABO, DUSP8, RPS6KA4, HRH2, TBX4, B3GNT5, PIK3C2A, NAB1, DLEC1, PMS1, TMEM147, MLPH, CDK5RAP2, ZNF165, STRA8, ACTL7A, KLF9, TRIM40, UNC119B, EFHC2, RASIP1, COL26A1, B3GNT9, CFAP91, MERTK, USE1, SLC60A1, FHIP2A, ABCG4, EFEMP1, USP49, SP6, ESPNL, CACNA2D2, OGN, SLC38A1, NRG4, UHRF2, USHBP1, TRIM33, SYNRG, ENPP7, HSD17B14, LRRIQ4, EBNA1BP2, MPG, UNC45A, ATP5ME, CDR2L, SFSWAP, CDH7, IWS1, GPI, LAMA4, ZBTB7B, VAT1, DALRD3, SLC67A1, CNTLN, ABHD18, OR4K5, DLGAP3, PPTC7, NUCLEOLIN, NCOA7, E2F2, MCEE, IDNK, CST9L, TTL, DNAH7, MPL, ZBTB32, HTRA3, CDC37, HAPSTR1, EDA, PRKCB, FAM184B, PPP1R15A, ABCA13, NKX2-5, NME6, DNAH3, HECTD3, E2F4, TNFRSF21, BTBD19, NBEA, RET, RBM45, TAOK2, PODN, FBXL13, PGAP4, LAG3, CAPN7, TNN, SYNE3, INTS1, WNK2, FAM53B, NPFFR2, ITGA2B, FBRSL1, NTAN1, RFXAP, ENGASE, NCOR2, UVRAG, ADCY10, EDIL3, FAM185A, SNTB1, SCARB1, RAG1, UACA, ARSJ, PDE3A, CLEC4F, IL12A, POP4, PRSS16, LCN9, CD5, GPR20, AKNA, SH2D3A, PLAUR, CLDN15, FAM120B, CDCA2, ATF5, PNMA8A, AADACL3, LRRC38, FLT4, COPA, SLC7A6, BUB1, UTP25, IMPA2, ZNF274, ART5, CARTPT, SELP, PRR7, GARIN6, IFNK, NEU2, CACNA1I, DNAJB7, ITGAD, GRIK3, DDX54, EFS, STK36, SHF, EIF2AK3, KLHL23, PSRC1, USP54, PLEKHA5, CD82, PIEZO1, HERC6, SHKBP1, DNAAF9, RASEF, KLHDC7A, WDR73, SH3RF3, DOK5, MON1B, DVL1, ZNF366, BLTP3B, ASCL3, HIF1A, LRCH1, LAMA5, LNP1, ZCCHC2, CDX2, PRADC1, ANKMY1, ZEB2, USP19, CPB1, RBM6, TRANK1, MGMT, ADARB2, EGR4, WWTR1, LIPC, AMFR, MMS19, PAX9, MLH1, RIPK3, RBM44, PCDH8, NOM1, LTBP3, VPS13D, ACOT4, ZNF35, ECEL1, C2orf69, PAPOLG, P4HTM, TLN2, ERGIC2, KIAA2013, HTR1A, GPRIN1, BCLAF1, KCP, SGMS2, ATP8B2, UGGT2, MCOLN2, IL1RN, FBRS, PLEKHG2, ENTHD1, SUPV3L1, F2RL2, ASAP3, ABTB3, XPR1, MMS22L, OR56A1, OR56A3, MYO15A, TSC1, GOLM2, ATP6V0D2, CAND1, SMTNL2, MUC20, SNX18, RRP8, AOC1, MAN2B2, DUOX1, NIPA1, GUCA1C, PMPCB, HCRTR1, M1AP, RPS6KB2, FBLIM1, SUMO4, XRCC2, RP1L1, ACACA, RLIG1, NAA25, ADAM17, ITPRID1, ZNF404, NOTCH4, SOX9, TMEM35B, ADAMTS12, C7, TIGD3, ITSN1, POLE, HS3ST6, NCKAP5L, RUFY4, UBTD1, INS, TRIM67, KCTD5, PIGR, ETAA1, THSD7A, CIAO2A, PIWIL2, TEX9, ADGRV1, TRPV6, PVR, HERC3, FAM194C, SYNM, ANKAR, AZI2, CTSZ, KDM4B, PPM1H, RAB8B, OSGIN1, ZNF551, SLC10A1, HTRA4, LHPP, NAALADL2, CACNA1B, PPFIA2, MEGF8, NRAP, LSG1, ADAMTS17, TICAM1, MAP3K1, TTC8, ETHE1, TRIM28, NUBP2, KASH5, OTP, UPF2, GSTO2, BLOC1S5, ZDHHC1, HINT1, PTPDC1, MT-ND4, MCM3AP, FABP12, LVRN, FANCM, ATP2A3, SFI1, DNAJC30, FIP1L1, SLTM, C19orf44, MXRA5, KIF14, DHX30, RELB, NSUN5, TICRR, TENM3, SYNCRIP, EGF, TMEM126A, WDR75, RAN, DRC11, ZNF503, CAMK1G, NT5DC1, GSE1, ZNF510, BEST4, CMKLR1, GRM6, GGACT, TBC1D17, TYK2, CAPN8, COG7, TRHDE, GPC2, FSCN2, WDPCP, INSM2, CDH26, PHOX2B, GRIP1, VPS50, NEFM, SPG11, ARHGAP26, GARIN1B, LRRTM1, GGT7, SAMD9L, HOXC9, HHEX, NRSN2, TNS1, ABCG1, ABCA4, FGFR4, DOT1L, IDH3B, SLC22A10, ERMN, TRIOBP, MAP3K19, MRNIP, ZNF624, ZNF746, NHS, NXN, MAN1A2, C2orf81, ALPK1, THEMIS, OR51B6, CFAP73, KLRK1, ADAM33, IARS2, TOP2A, CDON, FLRT1, TXLNG, IRS1, ZBTB45, SLC19A1, CLTB, ALDH1L2, GGA2, HAPLN2, PTCHD3, CDSN, YEATS2, ITGAX, C1RL, ZBTB40, MYH7B, ARID1A, B4GALT6, MEAK7, LAMB4, CBFA2T2, ARSB, KIAA1671, JAKMIP1, LRIT1, GTPBP1, SETD5, VPS9D1, OR5V1, TIMM13, SLC34A1, KLC3, SDK2, TEP1, SPRED2, OTC, ABHD17A, SAC3D1, PLA2G6, SYPL1, BCL2L12, SPATA2L, TRIO, TOP3A, UBQLN1, DLAT, LRCH2, HYKK, PPIL4, DIAPH2, SMC1B, TDP1, F5, POLM, AIRE, STIL, DNAH8, BNC2, NR1H4, NAGPA, TBC1D9B, SHANK2, GNS, FBXO34, KCNK4, NEK4, GTPBP3, ITGB4, POMGNT1, DFFB, GPR62, SRCIN1, FLNC, FLII, CSPG5, CLPX, TMEM64, NECAB2, UMODL1, GLYATL3, TEKT2, MRE11, LPAR1, UNC50, BNC1, METRN, PCED1B, PYCR3, TBC1D2, HSPB3, OLFM1, SON, TYW2, CIZ1, REXO4, STXBP5L, CCDC110, PRR14, TMPRSS9, CACNA1H, IFIT1, ERCC6L, GBX2, ADD1, SKA3, GLYCTK, AP3B2, OBSL1, NWD2, TBK1, FSAF1, CPXCR1, TATDN1, ETV7, ELSPBP1, TCAP, LOXL2, ETNK2, TSGA10, HSPG2, MAP7D1, SOX6, PDGFRL, ALS2, DDR1, CLASP1, CCDC88C, EPC2, AEN, WDR72, FBXO46, SMCR8, ANKRD16, HAPLN4, MAMLD1, ZFR, TNFAIP2, HK2, SYT7, CSPG4, FAT4, NCOR1, DMXL2, HDGF, ESPL1, DHH, TTLL7, SAMHD1, SPTB, RNF186, HOXC10, MMP15, MTR, ZBBX, PENK, F3, RPL10A, MRI1, KIF21B, IRX2, CHTF18, KNDC1, CASP14, ANKDD1A, KIAA1549, ARHGEF11, LRSAM1, ZNF608, CSTF2, CASP12, GYS2, TCIRG1, BRCA1, SEPSECS, MEFV, USP42, TSKU, LBP, TMEM176A, PARG, CDH20, AFAP1, NOVA2, CFAP45, GABRE, GH1, SLC26A2, TADA2B, RIMOC1, EXPH5, ODR4, OR10T2, RTN4RL2, NHERF1, COL16A1, PTPRO, FES, ANKRD37, IRF9, SUGP2, FSTL4, CLIP4, RAMP1, NFE2L3, CPD, OMA1, DMGDH, CHST4, VWA5B1, DEPDC5, PRKCD, WNT3A, C22orf15, SLC26A11, LRBA, FGFRL1, CCDC40, NES, C1QTNF6, GPATCH2L, NPHS1, NEK5, C1orf54, FAT3, CASS4, RAD51AP2, RPL8, RSPH9, CTLA4, CIMAP1B, PHRF1, OR9G4, GTF2H1, SLC9A9, TMEM97, PRR11, VPS13A, MT-ND2, LPAR4, FSCN1, ABL2, ARID5A, F2, LTA4H, ENOSF1, BMAL2, WWP1, IL36B, QTRT2, PLAAT4, ELP2, SLC22A12, NFRKB, SLC25A29, CDC25B, TRPM2, TMEM214, JAKMIP3, HOXD13, B4GALNT4, ZNF385C, SART1, DPY19L3, CCDC89, UBA5, KIFC1, CLK3, PNLDC1, LRRC28, CFAP65, KHDRBS1, CEP97, APC, PDGFRB, GRID2IP, STAC2, NFKBID, UBQLNL, AFDN, ANPEP, EML5, HSDL1, KAT2A, IL12RB1, HEATR9, DISC1, CAMKV, PRCP, JMY, PNPLA6, RAB11FIP1, WDR27, SEC23B, TUFT1, BTNL2, ASPG, CHRM5, PDK2, ZNF229, SEMA4F, ERCC6, MINAR1, NRGN, INTS6L, XIRP1, DIAPH1, CPNE1, ERCC4, RILP, EEF1A2, MSH4, TANGO6, FOCAD, LRCH4, ZNF648, NAIF1, RAB32, GTSF1L, CLYBL, VPS13B, AGPS, HS3ST3A1, NUAK2, PPP4R3B, TMEM106A, PPIG, DNAH10, MED22, COQ8A, CALHM1, ATP11C, CHD4, PSMD7, MAP3K4, PAPLN, RBCK1, L1TD1, ST3GAL6, CCNL1, RNFT2, EFCAB6, ACACB, KCNG1, CDCP1, NUPR2, AFAP1L2, NLRX1, RCSD1, RADIL, SMO, KLHL40, HIVEP1, UBXN2B, LUC7L3, KCNN1, ZNF592, PGF, EIF4ENIF1, TNIP2, ANKRD42, MTRR, MYH15, HGFAC, KLHL42, SIX5, OR51I1, MOGAT2, TRPC3, FOXA3, CDHR5, TTBK2, PIWIL4, CIMIP4, DNM1, GDPD4, ETFA, NBN, DSG2, TNRC6C, SCUBE1, CNTNAP4, UBE2Q2, CEBPZ, MDM4, SNAPC4, ELP1, ACP3, INF2, ZAN, SLC30A4, SYTL1, PITPNM3, GUCY2D, CASZ1, THSD7B, ACTR5, HMGCLL1, CMTR2, TTC9, LMO1, LGI4, NR5A1, S100G, NSF, IFT54, ALPK3, PARP14, PAOX, HOXB5, RTKN, CLPP, NTN5, TMCO4, RUSC2, SETD1B, IBTK, STX12, ACE, KMT2A, MFSD2A, ZMIZ2, MIPOL1, IDUA, PLCD3, LAMC1, RABL6, EMC9, OR52B6, WNT9A, ARMH4, RIN1, SLC5A5, EOMES, HMGB2, MTMR8, KHDRBS3, BMPR2, ZAP70, KLHDC10, CD300LD, TECTA, ESR1, RIN2, POF1B, FRMD7, NUFIP1, ORC3, VCPKMT, CAPN9, OTOA, DEPDC1, KRT75, HSPB9, PRMT9, TRAP1, RAB24, CAPRIN1, CA13, SYDE2, WDR31, SEC24B, DOP1A, ADGRL1, DGKZ, MTCH2, TMEM82, INHBE, ZWILCH, GDF7, RASA1, WDFY1, HEYL, GPATCH3, NCAN, ZNF461, ZNF23, PPP2R5B, DSP, GASK1B, GALC, HMCN2, CENPM, DSG3, PKP1, ACAP1, RASAL1, SEMA5B, PLEC, MBD6, EXT2, COP1, HDHD3, AP3B1, ADCY5, MYORG, TMEM237, VIT, ZMYND15, ZNRF3, KIF25, PSMB11, HGD, ISL1, GRIN2B, ANK1, USH2A, PGBD2, MCOLN3, SDC1, NUMBL, PKP3, ACO1, POMT2, ATOSA, RTCA, PTGER2, SUN2, FBXO28, TECPR1, CEP164, SEL1L2, ADAMTS10, IGSF11, EVPL, SCARF2, GPR143, FASTKD3, ASTE1, VPS51, ARMCX5, DUSP2, FBXL16, FGF8, STAG3, BIRC6, GABRR3, SOX8, MECR, KCNH4, SLC6A2, IRAK3, MYO3A, HOXD9, SLC32A1, SLC28A2, NPAS1, ZFP3, PATL1, CACNA1E, AGO2, PDE4C, SNX14, FGF20, DNAJC10, TASOR2, XCR1, MSH2, IQGAP2, BRCA2, ABCC3, LIPT2, LONRF3, HTR7, DNAH9, SSTR3, TAC4, MDN1, MOCS3, DPP7, MSANTD2, TPCN2, RUNDC3A, NLGN2, PLEKHA4, GPR119, DST, IRF2BPL, ACSS3, SRSF5, KDM6B, USPL1, TRMT44, AKAP8L, DNAJC3, SLC13A1, TRPC4AP, FBN2, PSEN2, PLCB3, HEPHL1, C2CD2, PDCD2, ZSWIM9, RAB33A, CLSTN2, C2CD3, COL18A1, GOLGA5, DICER1, NAT10, NLRP5, TP53BP1, EIF2AK1, ADAMTS4, SPPL2C, MTMR3, TRIM45, PREX2, NTRK1, HAUS5, TAF1C, NPC1, IL16, SRRM4, MICU3, TUBGCP3, GRXCR2, TDRD1, CDH10, SLAMF9, NUP188, MAPK11, AOC2, FBH1, MYL2, LRIG3, GCKR, MTSS2, CNPPD1, ZNF268, SMAD6, KANK4, CELSR3, ADAM28, SCG2, PYY, ITPR2, PLCH1, FLT3, LTBP4, FBLN2, TMC6, PPP1R26, PTPN21, SRD5A3, FAU, RALGPS1, SLC25A45, RAX, TPP1, SMARCA2, PDX1, SCN4A, ULK1, NSMCE3, CIC, AFF2, ZNF684, LONP1, POLR1C, LRRC71, GNAT3, UNC5B, MRPS30, TNRC6B, TCTN2, ABTB2, YTHDF1, P3H1, COL6A6, TTYH2, FAM114A1, DHX58, SPTBN4, ZNF212, GGA1, NOS3, BPI, GLTP, PLIN3, IGSF9B, FAAP100, LMNB1, DDX51, MAP1B, TRPM8, STAMBPL1, TMEM161B, CHGB, TBC1D19, ADAMTS3, APOL6, HELLS, COL5A3, RAPSN, AUTS2, TBC1D1, LMO7, FOXH1, TMEM132A, C10orf90, BTBD2, CCDC107, KNOP1, GADD45G, TRIM8, NYAP1, ZNF483, TMEM248, RPS19, IQCN, ANKZF1, FYCO1, MEN1, PRIMPOL, LRRCC1, C11orf16, SPRYD7, FBXO10, EMILIN1, UBQLN3, VPS39, HSPA4, MTCL2, DCTN4, ATP6V1C2, ELL3, POLR1G, MYO5A, GLI1, HUWE1, GHDC, PEX2, MRTO4, NTN4, AMDHD1, SOST, PRKAG2, LPAR3, DYNC1H1, COL4A4, GAREM1, RAB42, CA5A, ROPN1L, NETO1, VWA8, DDX60, XRN2, SPEM2, ARHGAP18, SLC38A11, HDGFL1, ABCA8, GOT1L1, ASB16, ZNF292, MRPL28, SIGIRR, ADAM19, RANBP2, CDHR4, RWDD3, CTSC, FAM20A, CCDC187, OPLAH, PTPN13, CDH22, DMAC2L, MAP3K11, TBXT, HAGH, ZCCHC4, TPRN, AQP3, NDUFAF5, LRRK1, ZC3HAV1, PDHA2, ELAC2, EIF3G, LRRC8E, TRAF5, EPN2, ARL4C, TIMELESS, PTPN3, BNIP5, ADAMTS14, ZNF281, COMP, ATM, KLHL17, LLGL2, HECW1, ASIC4, RASSF1, PLBD2, LRRIQ3, MYO18B, KEAP1, USP6NL, ERI2, SIDT1, PRKAG1, RTP2, CAMTA1, FMO3, RSF1, SPATA7, KCNS1, SLC9C2, CYC1, ARF6, ODAD4, TSPAN3, MMGT1, CLIP2, KLF4, JCAD, HRC, CALHM2, TMEM62, USP37, ADAMTS16, FBXL14, CEMIP, MTHFD2L, SUGCT, C12orf43, UTP4, SPTBN5, JAK3, SYTL2, KCNJ5, CEL, DLK1, PCDH19, NPAS2, EDRF1, NPBWR1, ADAMTS7, MYCBP2, TREM1, KIF22, PPL, SNAP29, CRYBA2, FAHD1, PCDHA3, SPNS2, OSBP, TBX2, MAP10, SPAG16, F7, DUSP6, ADCYAP1, LCN1, VIP, ATP2A2, NRXN2, SRRM3, CD74, PRELID1, COL17A1, THOP1, PKD2, PDE4A, PPP1R12C, TCEA2, USP28, CIB1, SLC34A2, ZBTB46, MAP1A, ZNF239, GAS2L1, RCOR1, MROH2A, CC2D1A, ILDR1, CYP2W1, P2RY1, ABCF1, UNC5C, NEK11, STON2, LRRC30, SARDH, PTX4, HIVEP3, CPT2, LRFN1, CLASRP, NAPRT, ZNF629, EHBP1, HLCS, FOXP3, PDZD2, RYR1, CAPN1, RELN, TMEM81, TPO, A1BG, KIF5A, MUC5AC, FGA, GEMIN5, HDDC2, ATP6V0E1, GRWD1, NDUFB7, CCDC197, VPS26B, CLCN2, KLK15, ATP2B1, MATN1, DBP, TMEM132D, OPRD1, NAT9, SOX10, FRMD4A, SKOR1, KCNH3, SERPINA7, RANBP3, MARK4, LAMC3, HOXB2, ARHGEF37, GALNT16, PTPRQ, HMCN1, SCUBE2, SPATA46, USP43, EIF2D, TNFRSF13B, SFXN2, CDC20, PCLO, TNR, RIPOR3, CACNA1A, ABCA12, L1CAM, ADCK2, BRIP1, CCDC39, ZNF862, CCT2, SUN3, ASPRV1, PCM1, STRIP2, CHRNA2, DRAM1, NAT14, FREM3, ZFHX4, DGAT1, FITM1, TMEM270, RNF216, SLC23A1, GSX1, TLR10, DNAH6, PCNT, ANO2, ZFYVE9, LRWD1, POLA1, ITGA9, TOR2A, BMS1, ZC3H14, YJEFN3, PPP2R1B, TENT2, NABP1, CFAP47, UCK2, PRX, BTBD7, ZFYVE16, MSC, PMPCA, RIC8B, RFC1, KY, IFT57, CACNA1F, AGT, PLVAP, OAS3, SLC66A2, ADAM11, HOXA11, BSN, RBM26, DBNL, FBLN5, NUP160, DACH1, ERMARD, LSR, INPP5B, TEAD4, NRP1, HMX2, IPO4, MKNK2, SIPA1, KCNK2, LDOC1, FIZ1, TP53BP2, CD86, RHBDD3, ATP10D, MPHOSPH9, COL4A2, OR8D2, CRACDL, ZNF512B, TLR6, ARHGAP30, ABCB7, KMT2E, HES2, HLA-DQB2, PHC1, LIPE, PCMTD2, GRIN3A, TJP3, PAXIP1, KIF26A, KLHDC9, SEMA4B, RRP1B, NOBOX, PEX16, TNRC6A, KIAA1755, FGD5, BRD2, CDAN1, KRABD3, C4orf17, EPS8L1, PCCA, DEF6, CMAS, CTDNEP1, NAV1, CARD11, EPDR1, LRP8, BCO1, IL17C, NKX2-1, DCLRE1A, TXNDC11, KCNAB2, OGFOD2, MLLT6, TBC1D9, ANKRD49, FKBP7, SERPINA12, DOCK6, SCRIB, TXNRD1, MED9, NWD1, RNF213, IZUMO2, CTF1, PALB2, ADGRA2, SLC16A13, ITPRID2, KRT72, TRPC5, CYTL1, COL5A1, AKAP6, TNS2, TXNDC16, SOX30, DRD5, C12orf56, CEP104, ADCY7, SAMD15, FAM171A1, FAT1, PCDHB1, ZSWIM8, SLC16A4, RNF7, TCF25, CFAP157, PKHD1L1, SCN7A
Column: 41598_2019_53102_MOESM4_ESM.xlsx-JH-Gene
Caption: fibres in the JH exceeded that in TB by ~15%–20% (Fig. 5C, Supplemental Figure **S3**)  Supplemental file S3

Genes (1237): STON2, EIF2B5, CCM2L, FIZ1, PSMB11, APBB1IP, PRR14, C4orf17, DALRD3, SFI1, CDH20, UBE2Q2, CLEC4E, ABCB7, MT-ND4L, UNG, MTMR8, FITM1, COA7, NTN5, SOX6, KCNS1, TTC4, TOMM34, PLVAP, KCNH3, COQ8A, TCHP, EPB41L2, CSMD3, UCK2, BAHCC1, INTS1, UBTD1, LCN1, RRP8, HHIPL1, KIF19, NAGPA, KLF9, EPHA5, NAT10, CFAP410, C1QL1, IMPG2, HAPSTR1, NRXN2, PPP1R37, FAT1, NPFFR2, AP3B2, PPM1M, NEURL1, MPL, SLC25A45, NABP1, PYCR3, MAN2B2, TBC1D2, STX12, NLGN2, SP6, SIAH2, NAA25, ICA1, ODR4, ARAP1, DACT2, RBCK1, ZNF526, ARHGEF37, TBXT, CDH22, PIK3C2A, CC2D1A, COL18A1, BMPR2, RANBP9, KLHL42, CLIP4, GABRA6, SVEP1, MCOLN2, CCDC107, SOHLH1, ITPRID1, SELPLG, KIF5A, C1QL3, RAB24, PRMT9, LENG9, HEYL, PCDHB1, SNX18, RIPPLY3, SAMD15, RNFT2, CHRDL2, MYH7B, GK2, PAOX, IQCN, NEK5, TMEM87A, TNS2, ETHE1, CA13, ELK1, MYG1, FOXP4, HTR1A, AGAP2, PTPRN, SNX14, RP1L1, COPA, SYNE4, SLC34A1, MCOLN1, CDR2L, GGA1, BCL2L12, ACAP1, TRIM8, PLEKHB1, CAMSAP3, TBC1D19, DRC11, PTPN21, CENPM, LTBP4, ZNF608, HYI, MAGEE2, CCDC138, S100G, PLEC, PLEKHG3, EMILIN3, OLFM1, SMAD3, PHOX2B, ZNF648, COL4A2, DYNC2I1, KIF1A, NPAS2, MYO1H, CNTNAP4, LMNB1, DOP1B, SLC9C2, DBNL, SLC23A3, OPLAH, POFUT1, LONP1, PDE3B, CFAP47, ZNF646, COL28A1, KIRREL1, TICAM1, RAB42, ARF6, BRIP1, PRXL2C, HIPK4, EMILIN2, SYNCRIP, MAST2, FSCN2, TRIM33, PTPRQ, RELB, MELTF, RALGPS1, ZZEF1, EVPL, HTRA3, TMCC2, EPC2, COL19A1, SLC19A3, TBX4, UNC45A, CACNA1F, RTCA, ZNF281, GNPTG, APOBR, IFT122, ATP4A, GRM1, WDR74, TEKT2, MLLT6, ACACB, KCP, TRPC4AP, CDON, TNFRSF13B, FGFRL1, ATP6V1C2, SACK1A, CHTF18, EMC9, LRCH2, GPR137C, PPL, SON, PGF, CELSR1, NT5DC2, KNDC1, RBM45, PLXND1, ATOSA, PRKCD, GABRA3, CLPTM1L, BAIAP3, RPS19, MEGF11, MAPK4, IL12A, PDGFRL, IRF2BPL, SLC8A2, ECM2, HMGCLL1, CACNA1E, WNK2, MICU3, ZNF496, UBXN6, KLHL4, HUWE1, MTSS2, FHIP2A, NT5DC1, LRP3, ALDH4A1, CYC1, PSPN, SYNM, TCIRG1, SLC12A2, PROP1, ASAP3, SRRM3, NFRKB, CMKLR1, DOCK5, AP1M1, GPR62, ALDH1L2, MBD4, JMY, HSPA4, SOST, FLNC, IARS1, SYNRG, RAX, KCNA7, ELP2, TNFAIP2, TMEM245, PRKAB2, IRX2, IBTK, HMX3, CLPX, PNLDC1, KCNK4, HOXA11, PDLIM7, HELLS, KDM4B, CBFA2T2, FREM3, NDUFAF5, FMN2, TF, TIMM13, SSBP4, ITFG1, CCDC110, ETV2, WNT9A, BOD1L1, DNAAF5, CIMAP1B, IZUMO2, COMT, NCOR2, RAD54L, RNF7, FGFR4, LTBP3, PYY, SLC14A2, DOCK3, MED22, HOXC9, SLC28A1, AGO2, USP24, SLC2A10, CCDC88C, ADGRD2, POLA1, FLRT1, LRRN4, GPC2, ADGRG1, DOP1A, DOHH, ZBTB7B, SLITRK5, DHX15, RYR1, PSAT1, PKP1, LRRC26, YTHDF1, CCBE1, MTCH2, E2F2, CMAS, MT1X, TMC6, MEGF8, POMGNT1, DBH, PCMTD2, NBN, HACD2, RAMP1, PRXL2B, FIP1L1, CSTF2, ZBTB46, ACACA, RELT, SPAG1, AMFR, SPMIP6, NIPA1, USP36, KCNN1, FAM50B, DRD5, HOXB8, NLRP5, TTL, USH2A, B3GNT6, TRIM35, JPH3, RPUSD3, PRKAG2, RABGAP1, LAMA5, CSPP1, CAMK2B, DNAH7, DYNC1H1, FGF20, SNAPC4, SIX5, SMAD6, TNRC6A, VPS13D, FKBP7, MCM3AP, E2F4, TMEM64, GGACT, THSD7A, GLB1, HMGB2, SLC7A6, LMO3, CDH26, ESPNL, MARK4, NUP54, MFAP2, SOCS1, SIX6, UBTF, ATP11C, MBD6, PLA2G6, B4GALT6, ZYX, COP1, ACSS3, SPTBN4, PTPDC1, RNF145, SYTL2, FAHD1, CAND1, DDX60L, NOS3, ACTR5, LLGL2, INSM2, ZCCHC2, EDA, ZNF292, MYO1G, OLIG3, NRG4, UVRAG, ADPGK, CAPN1, CHRNA2, SMTNL2, CUBN, ELAC2, NKAP, HECW1, TRPC3, PLCB3, ZBED11, ADAM33, MYO7B, ESR1, PLBD2, MT-ND2, SREBF1, NSF, ASTE1, SMPD3, SETD5, HSPG2, SATB1, ZBTB4, ABHD18, SHANK3, POLI, PAX8, UBQLN1, TLN2, NPHS1, BCLAF1, ORC3, HYCC1, EPB41L4B, MYO15A, KIFC1, HECTD3, SOX10, TMC4, NWD2, PTPRM, ETFA, ADAMTS4, NALF2, HNRNPA3, TNKS, INF2, GNS, PRRC2A, PLK3, ELP1, FBLIM1, CTF1, DHH, FCGRT, PRKCB, NPAT, MKNK2, ZBTB32, MAP3K4, MSC, FBXO10, PTF1A, NIBAN3, FBXO46, SEMA4F, GRIN3A, B4GALNT4, TYK2, PADI3, FGF8, KIF26A, DNAH6, NUPR2, CPNE1, PRX, NEU2, BRAT1, ZNF746, KCNS3, COL5A3, ZAP70, WDR46, F3, AKAP8L, SLC66A2, TMEM132A, SOX2, IQGAP3, HGFAC, CIAO2A, REXO4, VPS51, KLHDC9, ABCC3, FBXL14, SPEM2, USP54, CTLA4, UTRN, KIF13B, NAPRT, NEFM, CLASP1, KCNH4, TXNDC11, HELZ, INAVA, RTN4RL2, ABCG5, DHX58, KIF22, PCNT, HMCN2, FAM185A, AFAP1, RPH3A, RIC8B, CNOT2, TRIO, ABCF1, PBX2, TP53BP2, ELSPBP1, RADIL, FLAD1, ZNF229, BTBD19, ETNK2, CFAP45, KANK4, OCRL, GPI, SHANK2, SCRIB, PPM1K, CSNK1G2, RGS22, LRFN5, LUC7L3, ATP2A2, RWDD3, ROGDI, TCF25, ARMH4, QSOX1, EGR4, EFEMP1, KIAA2013, UFL1, HERC3, ASCL4, PCED1B, MT-ATP6, HDAC11, NXN, ATP6V1G1, SYCP2, ARID1A, NSUN5, YDJC, IFIT5, VAT1, SUGCT, AMHR2, HAPLN4, FOXH1, DUSP8, OTP, TNIP2, ESPL1, ITPRID2, PSMD3, RASEF, CLDN15, ULK1, GEMIN5, MON1B, NUCLEOLIN, GGA2, NEK4, PTDSS2, PDK2, PEDS1, MGMT, GRIK3, OCA2, CUL4A, TECPR1, PTPN13, EDIL3, ITSN1, OGFOD2, IDNK, CAPN15, VPS13B, YIPF3, OTC, RAB33A, KLHL40, POLR1G, CWH43, RBM10, GBX2, TMEM62, DOT1L, SOCS3, FSCN1, RPS6KA2, CPD, MIDEAS, CACNA1A, ZMIZ2, CCT2, CHCHD3, UGGT1, RPL8, PLEKHG2, GCKR, ADAMTS14, CYTL1, DYRK1A, ZSWIM8, LSG1, FLII, ZFHX4, RTKN2, DICER1, PTBP1, DEF8, DLGAP3, SEMA5B, KRT75, HSD17B14, MED9, TSPAN3, ADRM1, BCO1, RAB11FIP1, YIPF2, GGT7, ZWILCH, NCKAP5L, CIZ1, UHRF2, NDUFB7, COG7, CYP2W1, PDX1, AFAP1L1, TMIGD2, EFHC2, FBLN2, PAX9, CACNA1I, PDCD2L, PHRF1, HTR7, SCYL3, C1orf198, ADARB2, USP19, SLC2A4, ZNF532, PCDH17, RHOU, DHX33, C1QTNF8, PIEZO1, CNPPD1, BTBD7, BRIX1, RIN2, ADAMTS7, ABCA4, TMEM161B, ENPP7, UBR3, RCC1L, FAM194C, MPP1, SULT2B1, PPFIA1, SDK1, GDPD4, CCDC91, COL5A1, PRR7, RHOQ, NSMCE3, STRA8, ABCB10, ZSWIM9, PGAP4, CDHR5, SIPA1, WDPCP, ITGAD, PTGER2, IQCE, KEAP1, HMCN1, NARS1, BBS2, TTLL10, SMARCA2, KCTD5, PCDH1, ITPR2, NTAN1, FRMD4A, AFF1, SLC60A1, FOXP3, UBXN2B, ZNF26, PRIMPOL, DRAM1, PARG, MSH2, PEG10, USP42, PANK2, MTR, CEL, AUTS2, ZNF219, RAN, PCDH7, ADAMTS10, SCRN3, SMO, NRP1, P2RY1, PRSS16, NKX2-1, CHGB, CAMKV, DVL1, SPHKAP, CLPTM1, GRIFIN, FBRS, PDZD8, ABAT, TMEM147, WDFY1, KLC2, VCPKMT, SENP7, LAMC1, MAP4K5, PTPN18, LONRF3, NKX2-5, TSLIG1, KHDRBS3, SKOR1, UPF2, HIRA, IGFBP3, CEBPZ, EFS, GAS2L1, RNPEP, ARID5A, CLK3, PLEKHH1, CEP152, PCLO, PPFIA2, RLIG1, RECQL, YJEFN3, DGAT1, HIF1A, SOX11, PDE4A, ARSB, PPP4R3B, FBXO28, CDC37, TMEM35B, CACNA1H, ECEL1, ARPC5, SH2B2, COPS7A, RSF1, LPAR3, SNED1, DCTN4, FES, NUMBL, CHRNE, RNF139, MYCBP2, NMT2, SH2D3A, VPS13A, HELB, MRPS28, ENOSF1, LVRN, CCDC39, FOXA2, MROH1, SEL1L, AOC2, PLAC9, RANBP2, ADCK2, ZXDC, ALS2, TADA2B, RAPGEF4, PRUNE2, GADD45G, EIF3G, JAKMIP1, NISCH, DUSP2, PATL1, AIRE, PGLS, SCIN, NCKIPSD, RNF10, DHX37, MAGI1, KDM5A, PPP1R26, NPBWR1, DBP, TNFRSF25, FGA, MAP7D1, SCARB1, MOXD1, DCLRE1A, RPS6KA4, HOXD13, AQP3, TLN1, PAPOLG, HMX2, APCDD1L, FASTK, SH3TC1, ZEB2, ETV4, ADCY5, SPP2, SPNS2, SLC26A5, TIGD3, NCF1, ALPK2, JAKMIP3, OGN, TRADD, P4HTM, SWT1, CDC20, ACP3, TMPRSS9, NOL11, PCDH19, TTC21A, SLC16A11, CARTPT, ABCB5, MYO5A, FBXL16, ZNF512B, MYH15, CARD11, HJURP, GLTP, MERTK, METRN, ZNF341, LRFN3, SAMD4B, DOK5, SIGLEC15, ZNF503, PCDH8, GRIP1, LRFN1, RHOV, SRCIN1, DSP, MROH2A, LPAR1, LPCAT3, GALC, SCARF2, SCG2, GTPBP1, DEPDC5, COL1A1, LRWD1, CCDC88A, CYCS, GDF7, CD83, SUCLG1, DLEC1, CD82, ZFC3H1, CD5, ATP2B1, ENPEP, NAV1, MINAR1, GSX1, CIC, MT-ND5, SOX9, GPRIN1, TENT2, CEP170B, TBC1D32, SUN1, M1AP, ROPN1L, ZFYVE9, TRMT44, MED13, DNM1, IFIT1, THEMIS, DDX51, MAFB, DNAJC30, KCNAB2, CYP1A2, SPRYD7, EBNA1BP2, OBSCN, KIF21B, ADAM19, AGGF1, ATP2A3, RASSF1, ABO, ZBTB45, CDS1, GDAP1L1, ADCYAP1, STAT4, SIGIRR, RAB8B, IGSF9B, NRGN, XRN2, KLC3, SIRT2, TRPC1, HOXB2, FBN2, NEDD9, MARCKSL1, NFIX, ITGAX, PLAUR, CCDC197, DDX55, SURF2, ABCG4, RIN1, BTBD2, NCOR1, ADCY7, BIRC6, KLHL17, HOXB5, STRIP2, DUSP6, CACNA1B, ESYT2, DTX3L, KLK15, MEN1, FA2H, RILP, ACTL7A, ZNF235, RTP2, SGTA, HECTD1, MAN1A2, PHC1, KY, NHERF2, ZNF385A, SLC67A2, COG5, ATP6V0E1, PREX2, FLT4, DMAC2L, SERPINI1, HDAC6, MYO16, TKTL2, RPL10A, CFAP91, ARHGAP26, VPS39, MN1, IFT57, TAAR2, DPY19L3, PENK, ESPN, GHDC, UBE3C, EPS8L1, TPPP, DACT3, FERRY3, CTDNEP1, SYT7, ZFR, IL16, PPP2R1B, VPS26B, CLPP, DHX8, RBM26, RNF213, FAAH, NEO1, PDCD2, NAP1L5, CCHCR1, RUNDC3A, MATN1, DNAJC10, SCN4A, SPTBN5, JPH2, SRD5A3, ZNF35, HOXD9, DEF6, VIM, CLIP2, TYSND1, MAP3K1, EVC2, ZNF366, DGCR2, HOXC10, HEPACAM, PPP2R5B, FAM120C, POF1B, TOP3A, VPS9D1, LIG4, HSDL1, UBA5, SNTB2, ABTB3, PSMD7, ARIH1, DLK1, TKFC, PROSER3, AKAP17A, LIPT2, TPP1, KRABD3, SYNE3, TPO, PLCB2, NOP53, IGF2, NUBP2, NPFFR1, ABHD17A, NUP210, VSIG4, KRT72, JAK3, MAP10, PKD2, SNTB1, ERCC6L, AGA, R3HCC1, COL16A1, HS3ST3A1, INA, FER1L5, SOWAHA, SPATA2L, ACP7, RAPGEF5, FGD5, KLHDC10, TROAP, KIF25, MOCS3, ARL4C, BLOC1S5, SHROOM2, TSC1, TTC9, SART1, TFPT, FRMD7, GPR55, ZNF274, GALK1, CLTB, TSGA10IP, AKNA, PPM1H, IL12RB1, KCNK13, MIMS2, ELAVL3, RASIP1, INS, FANCE, BNIP5, SNRK, PLCD3, SPATA16, ARHGAP22, GPR137B, RBMS2, NPC1, CIB1, SPAG16, SLC15A3, RPGRIP1L, AGPS, PRCP, GRM6, DIAPH1, FSTL4, WNT3A, PTPN3, EHMT2, MAST1, DPP7, TCEA2, OGG1, NES, SLC19A1, STAC2, ISL1, TMEM130, GTF2H1, AP3B1, ABTB2, NHERF1, ASB16, NDRG4, DIAPH2, ARHGEF12, MAP1A, RPS19BP1, RSPH6A, RSPH9, STT3B, RFXAP, IARS2, TAOK2, C2orf69, SLC32A1, HGH1, XYLT1, TTC17, ADAMTS3, CD74, BRF2, KLHL11, ZMYND15, SDS, ZNF629, TEX9, AMDHD1, PRG2, INTS15, LRIT1, COL7A1, FANCM, LAG3, CRACDL, KLF4, USPL1, MRPS30, UBE2M, EME2, NOC4L, CFAP73, CPZ, SEMA4B, OPRD1, HAND2, SLC13A1, RAB32, FBRSL1, TJP3, KIAA1671, NIBAN2, FMNL1, HERC6, MRTO4, NOVA2, CIMAP1D
Column: 41598_2019_53102_MOESM4_ESM.xlsx-TB-Gene
Caption: fibres in the JH exceeded that in TB by ~15%–20% (Fig. 5C, Supplemental Figure **S3**)  Supplemental file S3

Paper: PMC6853925 (part 4 of 8)
